Paper: PMC6887715
Gene lists read by software from the paper's tables and supplementary files (Rummagene). Names were converted to human gene symbols, whatever the organism studied; row order is not kept.

Column: ijms-20-05602.nxml--Transcription_Factors
Caption: (TSS), and 17 putative transcription factor bindings sites are distributed in the promoter region (**Table A1**)  Transcription factor binding site predictionTATA boxCEBPACEBPBHNF1AHNF1BHNF3AHNF3BHNF4AHNF4GNFKB1USF1USF2GATA1GATA3GATA4STAT1STAT3TFAP2A
Genes (16): STAT1, GATA3, STAT3, NFKB1, CEBPB, FOXA2, USF1, GATA4, HNF4G, GATA1, HNF1A, USF2, CEBPA, HNF1B, HNF4A, FOXA1
